Source: Rummagene, which extracts columns of genes from supplementary tables. Genes are given as human symbols even where the study used another organism, and not in the table's order.

Genes (181): ACAP1, ADAM8, ADGRE1, AIF1, AIM2, ANKRD22, APOBEC3D, APOBEC3G, APOBEC3H, APOL1, ARHGAP9, ARL14EPL, AURKB, BATF, BCL2A1, BEX5, BMAL2, C19orf38, C1QA, C1QB, C1QC, C1orf162, C2, CA4, CALHM6, CARMIL2, CASP5, CCDC88B, CCL19, CCL5, CCNA1, CD38, CD7, CD72, CD80, CEACAM21, CENPA, CENPE, CEP55, CHST9, CKAP2L, CLEC2D, CRB2, CTLA4, CXCL13, CXorf65, CYTH4, DEF6, DGKI, DPEP1, E2F7, EBI3, EMB, EVI2A, F2RL3, FCER1G, FCGR1A, FCGR3A, FDCSP, FMNL1, FOXP3, FREM1, GABRB3, GBP2, GBP5, GFI1, GPR171, GPR68, GPR84, GPSM3, GZMB, GZMH, H2BC7, H2BC9, HAMP, HAPLN3, HASPIN, HCST, HMGA1, HSH2D, IFI30, IFNG, IGFLR1, IGLL5, IL18BP, IL21R, IL2RA, IL2RG, IRF4, JAK3, JSRP1, KCNN4, KIF15, KIF18B, KIR2DL4, KLRK1, LAG3, LAIR1, LILRB1, LILRB2, LIMD2, LRP8, LSP1, LST1, LTA, MAP4K1, MARCO, MKI67, MYBL2, MYO1F, NCAPH, NLRC5, NOD2, NTNG2, NUF2, OASL, OPCML, PARP15, PARVG, PATL2, PCED1B, PDCD1LG2, PDPN, PI3, PIF1, PITX1, PLCB2, PLK1, PMCH, PRDM8, PSMB10, PSTPIP1, PTPN22, PTPN7, PTTG1, PYCARD, RAC2, RASAL3, RGS1, RGS10, RUFY4, SAMSN1, SEPTIN1, SH2D2A, SH3BP1, SIGLEC1, SIGLEC10, SIGLEC11, SIRPG, SLA2, SLAMF1, SLAMF8, SLFN12L, SP140, SPI1, SPIB, ST8SIA1, STAT1, SYTL1, TBC1D10C, TIGIT, TIPE2, TMC8, TNFRSF18, TNFSF13B, TNFSF14, TRAF1, TRAF3IP3, TRPM2, UBE2C, UCP2, UGT1A10, UNC13D, WAS, XCL1, XCL2, ZAP70, ZBED2, ZBP1, ZBTB32, ZNF683
Column: Table_1.XLSX-Sheet1-id
Caption: < 0.01. According to the screening criteria, 182 DEGs related to prognosis were obtained (**Supplementary File 1**)  The univariate Cox regression analysis results of DEGs with the p-value < 0.01  Click here for additional data file

Paper: PMC8558467
